Source: Rummagene, which extracts columns of genes from supplementary tables. Genes are given as human symbols even where the study used another organism, and not in the table's order.

Genes (5): GNB3, RGS21, TAS2R19, TAS2R20, TAS2R38
Column: v1.xml-Table_2-Gene; v1.xml-Table_3-Gene; v1.xml-Table_4-Gene

Paper: PMC6715503
